Paper: PMC6985249
Source: Rummagene, which extracts columns of genes from supplementary tables. Genes are given as human symbols even where the study used another organism, and not in the table's order.

Column: 41598_2020_58067_MOESM5_ESM.xlsx-Sheet1-Protein; 41598_2020_Article_58067.nxml--Corresponding_protein
Caption: Supplementary information5
Genes (13): COL1A2, SERPING1, COL3A1, CDH1, SERPINA1, CLU, LMAN2, UMOD, FGB, INS, FGA, A1BG, COL1A1

Column: 41598_2020_Article_58067.nxml--Unnamed_0
Caption: peptide sequence could be cleaved by different proteases. The analysis yielded a list of **4**  List of predicted proteases by Proteasix toolCTSGMMP2MEP1ACTSDMMP8MMP7MMP13CTSKCAPN1CAPN2MMP3MMP14PGA3MMP1MMP25CTSEMMEADAMTS4MMP9TMPRSS7
Genes (20): MMP7, CAPN2, CTSE, MMP9, ADAMTS4, CAPN1, MMP2, MMP13, PGA3, MMP8, MMP14, MMP3, MME, TMPRSS7, CTSD, MMP25, MMP1, CTSG, MEP1A, CTSK
